Paper: PMC6592905 (part 4 of 5)
Source: Rummagene, which extracts columns of genes from supplementary tables. Genes are given as human symbols even where the study used another organism, and not in the table's order.

Column: 41598_2019_45047_MOESM3_ESM.xlsx-DE_gene_list-Unnamed_4
Caption: > 2 and adjusted p-value < 0.05 of 3D-D0 versus 2D-D0 comparison. See Table **S2**  Table S2
Genes (1738): ABCE1, ABCF1, ABRACL, ACAA1, ACOT2, ACOT7, ACOT9, ACP1, ACSS3, ADAM15, ADCK2, ADCY1, ADCY2, ADI1, ADIPOR1, ADRA2C, ADRM1, ADSL, AEN, AGPAT1, AGPAT2, AGPAT5, AGRN, AGTRAP, AHSA1, AIDA, AIF1L, AIG1, AIMP1, AIRIM, AJUBA, AK1, AK2, AK6, AKIRIN1, AKR1A1, AKR1C3, ALB, ALDH1B1, ALG1, ALKBH4, ALKBH6, ALPL, ALYREF, AMD1, ANAPC15, ANKRD11, ANKRD13B, ANKRD27, ANKRD29, ANKRD39, ANTXR1, ANXA2, AP1S3, AP2M1, AP2S1, AP4S1, AP5S1, AP5Z1, APEH, APELA, APOC1, AQP5, ARFIP2, ARHGAP18, ARHGAP22, ARHGAP23, ARHGDIA, ARID3B, ARIH2, ARL16, ARL6IP4, ARMC10, ARMC6, ARMC7, ARPC3, ARPC5L, ARSJ, ASB6, ASCC2, ASF1A, ASNS, ASS1, ATAD3A, ATCAY, ATF3, ATF4, ATF5, ATF7IP2, ATG3, ATOSB, ATP1A1, ATP1B3, ATP5F1C, ATP5F1E, ATP5MC1, ATP5ME, ATP5MF, ATP5MG, ATP5MJ, ATP5PB, ATP5PO, ATP6AP2, ATP6V0E1, ATP6V0E2, ATP6V1C1, AUNIP, AUP1, AURKAIP1, B3GALT1, B3GAT1, B9D2, BACC1, BAG1, BAK1, BANF1, BAP1, BAZ1A, BAZ1B, BCAR1, BCLAF1, BCR, BEX1, BID, BIN1, BIRC5, BLCAP, BLMH, BLOC1S1, BLOC1S6, BLTP2, BLVRA, BLVRB, BOD1, BOLA3, BORCS7, BPHL, BRCA1, BRD2, BRD7, BRI3, BRI3BP, BRIX1, BRMS1, BRPF1, BTF3, BUD23, BUD31, BZW1, C12orf43, C12orf75, C14orf132, C15orf61, C16orf89, C19orf25, C19orf47, C19orf53, C1QBP, C1orf122, C1orf21, C1orf216, C21orf91, C4orf36, C6orf132, C6orf141, C9orf78, C9orf85, CACYBP, CADM4, CALB1, CALD1, CALM3, CALR, CAMKV, CAP1, CAPNS1, CAPZA1, CARD19, CARS1, CARS2, CASP6, CAV1, CAV2, CAVIN1, CBX3, CCDC124, CCDC137, CCDC142, CCDC28B, CCDC34, CCDC6, CCDC69, CCDC80, CCDC86, CCN1, CCN2, CCNC, CCND3, CCNE1, CCNQ, CCT5, CCT7, CCT8, CCZ1, CCZ1B, CD24, CD59, CD70, CD82, CDC123, CDC20, CDC25A, CDC37, CDC6, CDCP1, CDV3, CEBPZ, CENPN, CENPQ, CENPS, CENPW, CENPX, CERS1, CERS5, CGN, CHAF1A, CHCHD1, CHCHD10, CHCHD4, CHD4, CHKA, CHLSN, CHMP1A, CHORDC1, CHPF, CHRNA5, CHST13, CHST2, CHST9, CIAO1, CISD2, CITED2, CIZ1, CLDN19, CLDN6, CLMP, CLN3, CLN6, CLPP, CLSPN, CLTA, CLUH, CMSS1, CMTM7, CNKSR2, CNN2, CNOT7, CNPY2, COA4, COA7, COA8, COASY, COL26A1, COL9A3, COMMD4, COMMD5, COMMD9, COMTD1, COPS6, COPS7A, COPS9, COQ2, CORO2A, COX11, COX14, COX17, COX20, COX4I1, COX7B, COXFA4, CPSF3, CPT1C, CPT2, CRB2, CRB3, CREB3, CRELD2, CRIPTO, CRISPLD1, CRK, CRTC2, CS, CSNK1A1, CSNK1G2, CTCF, CTDP1, CTDSPL, CTNNBL1, CTSA, CTSZ, CTXN1, CUEDC1, CWC15, CXCL14, CYB561, CYB5R2, CYC1, CYCS, CYP2S1, CYP51A1, DAB2, DAD1, DAG1, DAP, DAXX, DBF4, DBI, DBN1, DCAF12L1, DCAF13, DCBLD1, DCTPP1, DDA1, DDAH2, DDI2, DDRGK1, DDX1, DDX11, DDX19B, DDX21, DDX27, DDX39A, DDX46, DDX47, DDX49, DDX51, DDX54, DEDD, DEDD2, DEF8, DEGS1, DESI1, DFFA, DGCR6L, DHFR, DHRS7B, DHX33, DHX37, DIABLO, DIAPH2, DIPK1B, DIS3L, DLGAP3, DMAP1, DMC1, DNAJB11, DNAJB6, DNAJC18, DNAJC19, DNAJC2, DNAJC5, DNAJC7, DNAJC8, DNAL1, DNASE2, DNER, DNMT3A, DNTTIP1, DOHH, DOK4, DONSON, DPAGT1, DPF1, DPF2, DPH2, DPP9, DPYSL5, DRAXIN, DRG1, DSCC1, DSG2, DUS1L, DUSP23, DUT, DYDC2, DYNC2I2, EBNA1BP2, EBP, ECE1, ECHDC1, ECHS1, ECSCR, ECSIT, EDF1, EEF1A1, EEF1B2, EEF1D, EEF2KMT, EFTUD2, EGLN2, EGLN3, EHD1, EIF1, EIF1AX, EIF2AK4, EIF2B5, EIF2S2, EIF3E, EIF3G, EIF3I, EIF3J, EIF3K, EIF3M, EIF4E1B, EIF4E2, EIF4EBP1, EIF4EBP3, EIF5A, EIF5AL1, EIF6, ELAC2, ELL3, ELOB, ELOC, ELOF1, ELOVL1, ELOVL6, EMC3, EMC4, EMC6, EMG1, EMP2, ENDOG, ENKD1, ENPP1, ENSA, ENY2, EPHB4, EPS8L1, ERCC3, ERCC5, ERH, ERP29, ESRRA, ETF1, ETFB, EXOSC10, EXOSC2, EXOSC3, EXOSC4, EXOSC6, EXOSC8, EXOSC9, F2R, FABP5, FADD, FADS1, FADS2, FAF1, FAHD1, FAHD2B, FAM111A, FAM111B, FAM120A, FAM133B, FAM241A, FAM50A, FAM89B, FANCF, FARS2, FARSA, FASTKD4, FAU, FAXC, FBH1, FBL, FBLIM1, FBLL1, FBXL18, FBXO2, FBXW5, FCF1, FCHO1, FDPS, FDX1, FDX2, FEM1A, FEZF1, FGB, FGFR3, FGFRL1, FH, FHL2, FKBP10, FKBP14, FKBP2, FKBP3, FKBPL, FLAD1, FLNC, FMC1, FN1, FOXM1, FOXO4, FOXRED1, FPGS, FRAT2, FRG1, FRMD4A, FTL, FTSJ3, FXYD5, FZD9, GABARAP, GADD45B, GADD45GIP1, GAL3ST1, GALM, GALNT14, GAPDH, GAREM2, GARIN1B, GARS1, GAS2L1, GASK1A, GATAD1, GATAD2A, GATB, GCDH, GCLM, GCNT4, GDAP1, GDI2, GDPD5, GEMIN2, GEMIN4, GEMIN6, GFER, GFOD2, GGCT, GGH, GGT1, GINM1, GINS2, GINS4, GIPC1, GIT1, GLI1, GLIPR2, GLRX2, GLRX3, GMDS, GMNN, GNAI2, GNB5, GNG10, GNL2, GNL3, GPAT4, GPATCH4, GPC4, GPHRA, GPHRB, GPR143, GPR37, GPRC5B, GPRIN1, GPT2, GPX1, GPX8, GRHL2, GRHPR, GRPEL2, GRWD1, GSDMD, GSK3A, GSR, GSTP1, GTF2F1, GTF2F2, GTF2H2, GTF3C5, GTPBP4, GUCD1, GYPC, H1-2, H2BC11, HACD1, HASPIN, HAUS2, HAUS7, HAX1, HCCS, HCFC1R1, HDDC2, HIGD1A, HLA-C, HLA-E, HM13, HMGB3, HMGN2, HMGN3, HMGN5, HMOX1, HMOX2, HNRNPA1, HNRNPA1L3, HNRNPAB, HNRNPC, HNRNPDL, HNRNPF, HNRNPL, HOMER1, HPS1, HS3ST3A1, HS3ST3B1, HSCB, HSP90AA1, HSP90AB1, HSPA5, HSPA9, HSPB8, HSPBP1, HSPD1, HSPE1, HSPH1, HTRA2, HYAL3, HYOU1, ICAM3, ID1, IDH1, IFI6, IFNAR1, IFRD2, IFTAP, IGDCC3, IGF2BP1, IGFBP6, IGFLR1, IGSF9, IL27RA, IL6R, ILF2, ILRUN, IMMP1L, IMP4, INHBA, INO80E, INTS5, INTS7, IQSEC2, IRF3, IRGQ, IRX2, ISG15, ISG20L2, ISOC2, ITGA1, ITIH5, ITM2C, ITPA, ITPK1, ITPRIPL1, ITSN1, JAGN1, JDP2, JPT1, JPT2, JTB, JUP, KANSL3, KBTBD8, KCNAB1, KCNJ6, KCTD17, KCTD20, KGD4, KHK, KIAA0040, KIAA1143, KIF1C, KIF26A, KIF3B, KLF15, KLHDC3, KLHL21, KLKB1, KNOP1, KPNA6, KPNB1, KRT18, KRT19, KRT8, L1TD1, LAMTOR4, LARS2, LAYN, LHFPL6, LIMK2, LIMS1, LIMS2, LITAF, LLPH, LMCD1, LOC102724159, LOC102724200, LPCAT1, LPCAT3, LPGAT1, LPL, LRR1, LRRC2, LRRC42, LRRC59, LRRC8B, LRRFIP1, LSG1, LSM1, LSM10, LSM2, LSM3, LSM4, LTV1, LUZP1, LYAR, LYPLA1, LYPLA2, LYRM2, MAFF, MAGEE1, MAGOH, MAK16, MAMDC2, MAP1A, MAP1LC3B, MAP2K3, MAP3K20, MAPK6, MARS1, MARVELD1, MAVS, MCAM, MCM4, MCM5, MCM6, MCUR1, MED18, MED29, MEPCE, METTL2A, METTL2B, METTL8, MGAT1, MGAT3, MICOS10, MIEF1, MIX23, MKNK2, MLEC, MMAB, MMP14, MMP25, MOCOS, MON1A, MON1B, MORF4L1, MOV10, MPDU1, MPG, MPHOSPH6, MPHOSPH8, MPV17L2, MRGBP, MRGPRF, MRM2, MRM3, MROH8, MRPL11, MRPL13, MRPL14, MRPL15, MRPL19, MRPL20, MRPL21, MRPL22, MRPL23, MRPL27, MRPL3, MRPL32, MRPL35, MRPL36, MRPL38, MRPL4, MRPL43, MRPL46, MRPL47, MRPL51, MRPL52, MRPL54, MRPL55, MRPL57, MRPS11, MRPS12, MRPS15, MRPS16, MRPS17, MRPS18A, MRPS18B, MRPS2, MRPS25, MRPS26, MRPS28, MRPS34, MRPS7, MRPS9, MRTO4, MSANTD3, MSRB1, MTAP, MTDH, MTFP1, MTHFD1, MTIF3, MTLN, MTMR14, MVK, MYADM, MYBBP1A, MYBL2, MYDGF, MYH2, MYL12B, MYL9, MYO10, MYO1C, MZT2A, MZT2B, NAA10, NAA40, NAA50, NAA60, NABP2, NACA, NACC1, NACC2, NAE1, NANOG, NANS, NASP, NAT10, NCBP1, NCBP2AS2, NCKAP5L, NCLN, NCS1, NDUFA11, NDUFA13, NDUFA5, NDUFA6, NDUFA9, NDUFAF2, NDUFAF4, NDUFAF8, NDUFB10, NDUFB11, NDUFB4, NDUFB6, NDUFB9, NDUFC1, NDUFC2, NDUFS3, NDUFS5, NDUFS6, NDUFS8, NDUFV2, NDUFV3, NECTIN2, NEDD9, NEK8, NET1, NEXN, NFKBIB, NFX1, NHEJ1, NHERF1, NHP2, NIP7, NKAIN1, NKAP, NKIRAS2, NLE1, NME1, NME4, NME6, NMRK2, NMT1, NMT2, NNAT, NOC4L, NOL11, NOL12, NOL6, NOL7, NOL9, NOLC1, NOMO1, NOP10, NOP14, NOP16, NOP56, NOP58, NOP9, NOSIP, NPIPB4, NPM1, NPRL2, NPW, NQO1, NQO2, NR2F6, NSA2, NSG1, NSMF, NSUN2, NT5C2, NT5C3B, NTMT1, NUB1, NUBP2, NUBPL, NUCB2, NUCLEOLIN, NUDC, NUDT1, NUDT2, NUDT4, NUFIP1, NUP50, NUP62, NUS1, NUTF2, NXPE3, OGFOD1, OGFOD3, OGG1, OLFM1, OLFM2, OLFML2B, OPA3, ORAI2, ORMDL2, OSTC, OSTF1, P3H3, PA2G4, PABPC1, PAIP1, PAIP2B, PAK1IP1, PAQR4, PARD6A, PARM1, PAWR, PBX2, PCDH18, PDCD2, PDE4DIP, PDGFRB, PDHB, PDIA3, PDK2, PDLIM5, PDPN, PDZRN3, PES1, PET100, PEX26, PFDN1, PFDN5, PFDN6, PFN1, PGAM1, PHACTR2, PHAX, PHB1, PHB2, PHC1, PHF20, PHF23, PHKG2, PIERCE1, PIGC, PIGT, PIGW, PIK3C2A, PIK3R2, PIMREG, PIN4, PINX1, PIPOX, PITPNM1, PKIG, PKP2, PLAUR, PLBD1, PLCB3, PLCD3, PLCL2, PLCXD1, PLD5, PLEKHB2, PLEKHG6, PLEKHJ1, PLEKHO1, PLIN3, PLPP2, PLPPR2, PLRG1, PLXND1, PMPCA, PNO1, PNP, PNPLA5, PNPT1, PNRC2, POLA2, POLE4, POLR1F, POLR1G, POLR2D, POLR2J, POLR2L, POLR3H, POLR3K, POMP, POP7, PPAN, PPIB, PPIC, PPID, PPIL1, PPM1G, PPP1R12C, PPP1R14A, PPP1R17, PPP1R3B, PPP2R2C, PPRC1, PQBP1, PRCC, PRDM14, PRDX1, PRDX4, PRDX6, PRELID1, PRKAG1, PRKAR2B, PRMT1, PROCR, PROM1, PRPF19, PRPF4, PRPF6, PRR11, PRR13, PRSS23, PRSS53, PRTFDC1, PRXL2A, PSAT1, PSMA7, PSMB2, PSMB3, PSMB5, PSMB6, PSMB7, PSMB8, PSMC1, PSMC3, PSMC3IP, PSMC4, PSMC5, PSMD3, PSMD4, PSMD7, PSMD8, PSMD9, PSME2, PSMG1, PSMG4, PSORS1C2, PSPC1, PSPH, PTDSS2, PTGES2, PTGIS, PTMA, PTN, PTPMT1, PTPN14, PUM3, PVR, PXMP2, PYCARD, PYCR1, QPCTL, QPRT, RAB11FIP1, RAB15, RAB17, RAB1B, RAB27A, RAB29, RAB31, RAB34, RAB42, RAB5C, RAB5IF, RAB6A, RAB8A, RABEPK, RABL6, RAC1, RACK1, RAD1, RAD23B, RAI14, RALB, RALY, RANBP1, RANGAP1, RANGRF, RAP1B, RARG, RARS1, RBBP4, RBBP5, RBBP8, RBFOX3, RBM10, RBM3, RBM42, RBM8A, RBMS1, RBP1, RBPMS2, RCAN2, RCC1, RCC1L, RCC2, RCN1, RDX, REEP4, REEP5, RER1, REXO2, REXO4, RFC2, RFLNB, RFWD3, RFXANK, RGN, RGS5, RHOC, RIOK1, RIOX1, RIOX2, RIPK1, RIPOR2, RMND1, RNASEH1, RNASEH2B, RNF138, RNF145, RNF157, RNF182, RNF187, RNF2, RNPS1, ROGDI, ROMO1, RPF2, RPL10, RPL10A, RPL11, RPL12, RPL13A, RPL14, RPL15, RPL17, RPL18A, RPL19, RPL21, RPL22L1, RPL23, RPL23A, RPL24, RPL26, RPL26L1, RPL27, RPL27A, RPL29, RPL3, RPL31, RPL32, RPL34, RPL35, RPL36, RPL36A, RPL36AL, RPL37, RPL38, RPL4, RPL41, RPL5, RPL6, RPL7, RPL7A, RPL7L1, RPL8, RPL9, RPLP0, RPLP1, RPLP2, RPN2, RPP40, RPRML, RPS10, RPS11, RPS12, RPS14, RPS15, RPS15A, RPS16, RPS17, RPS18, RPS19, RPS19BP1, RPS2, RPS20, RPS21, RPS23, RPS24, RPS25, RPS26, RPS27, RPS27A, RPS27L, RPS28, RPS3A, RPS4X, RPS4Y1, RPS5, RPS6, RPS6KA1, RPS7, RPS8, RPS9, RPSA, RPUSD3, RRAGD, RRM2, RRP12, RRP15, RRP1B, RRP36, RRP7A, RRS1, RSL1D1, RSL24D1, RTN4IP1, RTRAF, RUBCNL, RUVBL1, RUVBL2, RWDD1, S100A13, SAAL1, SAFB2, SALL2, SAMHD1, SAMM50, SAR1A, SARNP, SAT2, SAV1, SBDS, SCLY, SCMH1, SDAD1, SDC1, SDC2, SDF2L1, SDF4, SDHAF2, SDHC, SDHD, SEC11C, SEC22B, SEC61A1, SELENOT, SELENOW, SEPHS2, SEPTIN11, SEPTIN7, SERPINE1, SERTAD1, SET, SETMAR, SEZ6, SF3A3, SF3B5, SFXN4, SH2B3, SH2D4A, SH3BP1, SH3BP5L, SH3GL1, SHB, SHF, SHISA9, SHLD2, SIAH2, SIMC1, SIRAL1, SIRT6, SIRT7, SIVA1, SLBP, SLC12A8, SLC16A1, SLC16A10, SLC17A5, SLC19A3, SLC1A5, SLC20A1, SLC25A10, SLC25A11, SLC25A17, SLC25A19, SLC25A23, SLC25A24, SLC25A26, SLC25A4, SLC25A5, SLC25A6, SLC27A4, SLC2A8, SLC31A1, SLC35B1, SLC35B4, SLC38A4, SLC38A5, SLC39A1, SLC43A1, SLC50A1, SLC52A2, SLC61A1, SLC66A1, SLC7A1, SLC7A11, SLC7A3, SLC7A5, SLCO3A1, SLIRP, SLU7, SLX9, SMARCB1, SMC3, SMG5, SMIM10L1, SMIM30, SMPD4, SMPDL3B, SMS, SNAPC4, SNF8, SNRNP35, SNRNP40, SNRPA, SNRPA1, SNRPB, SNRPB2, SNRPC, SNRPD1, SNRPD2, SNRPD3, SNRPE, SNRPF, SNRPG, SNRPN, SNX1, SNX17, SNX22, SOCS1, SOCS3, SOD1, SOWAHC, SOX12, SOX15, SPATA13, SPATS2L, SPCS2, SPHK2, SPIB, SPIN2A, SPR, SPSB2, SPTBN2, SRM, SRP14, SRPRB, SRSF1, SRSF10, SSB, SSBP1, SSNA1, SSR3, SSR4, SSRP1, SSU72, ST13, ST3GAL4, ST8SIA3, STAC, STAP2, STARD8, STAT3, STEAP1, STK17A, STK40, STMN3, STOML2, STRADB, STUB1, STX10, STX4, SUB1, SUCLG1, SUDS3, SUGT1, SULT1A1, SUMO1, SUMO2, SUOX, SUPT4H1, SUPV3L1, SURF2, SWAP70, SWI5, SYAP1, SYDE1, SYNGR2, SYT10, SZRD1, TACO1, TAF11, TAF13, TAF2, TAF3, TAF9B, TAFA4, TAGLN, TAGLN2, TALDO1, TANGO6, TAP2, TARBP2, TARS1, TARS2, TAX1BP3, TBC1D16, TBC1D2B, TBCA, TBCC, TBKBP1, TCEA1, TCEAL8, TCEAL9, TCF7, TCOF1, TCP1, TDG, TEAD2, TEAD4, TECPR1, TECR, TEK, TERF1, TEX261, TFAM, TFAP4, TFPI2, THAP5, THBS1, THEM6, THOC3, THOC5, THYN1, TIMCC, TIMM10, TIMM10B, TIMM13, TIMM44, TIMM50, TIMM8A, TIMM8B, TIMP4, TINAGL1, TK1, TLK2, TM2D2, TMA7, TMC6, TMEM106C, TMEM11, TMEM115, TMEM120A, TMEM126B, TMEM161A, TMEM167A, TMEM177, TMEM183A, TMEM192, TMEM200B, TMEM203, TMEM205, TMEM208, TMEM222, TMEM223, TMEM254, TMEM41A, TMEM47, TMEM98, TMEM9B, TMSB10, TMSB4X, TMX2, TNFRSF10A, TNFRSF11A, TNNT2, TNPO3, TOE1, TOMM22, TOMM40, TOMM40L, TOMM7, TOP1, TOP1MT, TOPORS, TOX4, TP53I11, TP53I3, TP53RK, TPD52L2, TPM1, TPM2, TPM3, TPM4, TPMT, TPRKB, TPT1, TRABD, TRABD2A, TRAP1, TRAPPC2L, TRIB3, TRIM25, TRIM65, TRIM71, TRIML2, TRMT10C, TRMT2B, TRMT61A, TRNP1, TRPM7, TRUB2, TSEN15, TSEN54, TSFM, TSLIG1, TSLIG3A, TSPAN13, TSPAN14, TSPAN33, TSR1, TSR3, TSSK6, TTC1, TTC39C, TTF1, TTL, TTLL12, TTLL4, TUB, TUBA1B, TUBA1C, TUBA4A, TUBB3, TUBB4B, TUBG1, TUFM, TUNAR, TUSC2, TWF2, TXN, TXN2, TXNL4A, TYRO3, TYW1, TYW1B, TYW2, UBA52, UBAC2, UBALD1, UBB, UBE2G2, UBE2K, UBE2N, UBE2S, UBIAD1, UBTF, UBXN2A, UBXN2B, UCK1, UFD1, UPF3A, UPP1, UQCC3, UQCC5, UQCR11, UQCRB, UQCRC1, UQCRH, UQCRQ, URB1, URI1, URM1, UROD, USB1, USO1, USP12, UTP14A, UTP20, UTP23, UTP4, UXS1, VAMP8, VARS1, VCF1, VCP, VDAC1, VGLL3, VKORC1L1, VMA12, VOPP1, VPS16, VPS25, VPS29, VPS33A, VRTN, VSNL1, VSTM1, VTI1B, VWA1, VWCE, WARS1, WDR25, WDR3, WDR43, WDR45, WDR46, WDR5, WDR62, WDR70, WDR74, WDR77, WFS1, WIF1, WTIP, WWC1, XBP1, XIAP, XKR8, XPOT, XTBD1, YARS1, YBX1, YBX3, YIPF1, YIPF5, YTHDC1, YTHDF1, YWHAB, YWHAE, YWHAQ, YWHAZ, ZBED1, ZBTB2, ZBTB8A, ZDHHC24, ZDHHC3, ZDHHC9, ZFAND2A, ZFTA, ZMAT2, ZNF106, ZNF140, ZNF141, ZNF205, ZNF286A, ZNF32, ZNF394, ZNF426, ZNF430, ZNF48, ZNF480, ZNF576, ZNF589, ZNF593, ZNF618, ZNF639, ZNF668, ZNF669, ZNF672, ZNF69, ZNF697, ZNF714, ZNF766, ZNF773, ZNF784, ZNF791, ZNF813, ZNFX1, ZNHIT1, ZNRD2, ZW10

Column: 41598_2019_45047_MOESM3_ESM.xlsx-DE_gene_list-Unnamed_7
Caption: > 2 and adjusted p-value < 0.05 of 3D-D0 versus 2D-D0 comparison. See Table **S2**  Table S2
Genes (316): ACAD10, ACIN1, ACTN3, ACVR1B, ACVR2B, ADAMTS13, ADAMTS20, ADCY6, ADGRA3, ADGRV1, AGO3, AGRN, AHNAK, AKAP10, AKAP8L, AKAP9, ALDH6A1, ANKRA2, ANKRD10, ANKRD12, ANKRD26, ANKRD36, ANKRD36B, ANKRD36C, ANKRD65, AOC3, ARGLU1, ARHGEF10, ARHGEF17, ARHGEF25, ARID2, ARRDC4, ASH1L, ATG16L2, ATM, ATP11A, ATP1B2, ATP2B4, ATP8B3, ATRX, BBC3, BCL6, BIRC6, BKGD, BLTP1, BNC2, BNIP3, BNIP3L, BOD1L1, BRICD5, BRWD1, BTAF1, BTG2, CACNA2D2, CACNG8, CADM2, CBFA2T2, CCDC136, CCDC150, CCDC191, CELSR3, CENATAC, CENPC, CEP192, CEP250, CEP95, CEPT1, CFAP96, CHD6, CKAP5, CLEC2D, CMTM4, COBL, COL27A1, COL4A5, COL7A1, COX6B2, CROCC, CUL7, CUL9, DDB2, DDHD1, DDX17, DDX39B, DEPP1, DGCR8, DGKH, DMTF1, DMXL2, DNHD1, DOP1A, DOT1L, DSP, DST, DYNC1H1, DYNC2H1, DYNC2I1, EBLN2, ECHDC2, EDA2R, ELK4, ENO2, EPB41L5, EPG5, EPM2AIP1, EPPK1, EPS8L2, ESYT2, EZH1, FAM162A, FAM227A, FAT1, FBN2, FBXL20, FBXO22, FGFR1, FGFR2, FNBP4, FRAS1, FREM2, GARNL3, GIGYF1, GOLGA8A, GOLGA8B, GOLGB1, GPR137C, GPR153, GPR173, GRID2, GRIP2, GSAP, GSDMB, HECTD4, HELZ, HIF3A, HLA-DQB1, HMCN2, HMGB2, HMGCL, HOOK2, HPN, HPS4, HSD11B1L, HUWE1, ID2, IGFBP5, INPP5D, INTS6, IRX2, JAG1, KCNAB3, KCNC4, KDM4B, KDM6B, KIFC2, KMT2A, KMT2C, KMT2D, KMT2E, KMT5C, L3MBTL1, LAMA5, LCOR, LDHA, LEPR, LGI4, LRIG2, LRP1, MANBA, MCOLN2, MDM4, MED14, MIGA2, MKI67, MSI2, MT1E, MT1F, MT2A, MVP, MYCBP2, MYO15B, MYO6, MYO9A, NBEA, NEBL, NEFL, NHLRC2, NKTR, NOM1, NPFFR1, NR2C2, NUMA1, OBSCN, OGT, ONECUT1, OTUD3, P3H2, P4HA2, PADI3, PAPLN, PAQR6, PAXBP1, PCNT, PGK1, PGM1, PHC3, PHLDA1, PIAS2, PIDD1, PILRB, PLEC, POGZ, POLH, PPFIA4, PPP1R12B, PPP1R3E, PRKAA2, PRKDC, PROCA1, PRODH, PRPF40B, PRR14L, PRR4, PRRT2, PTAR1, PTPN4, RAB38, RABL2A, RBM26, RBM4, RBM5, RDH16, RIF1, RNF213, ROBO1, RORA, RPS6KA5, RSKR, SBF2, SCAPER, SDK2, SEC31B, SELENOP, SESN1, SESN3, SETD5, SH3PXD2A, SHC2, SHPRH, SLC15A4, SLC16A3, SLC25A29, SLC25A36, SLC4A8, SMARCC2, SMG1, SNTG2, SOX21, SPG11, SPINK5, SRRM2, STARD9, SUGP2, SYNE2, SYNGAP1, SYT6, TARBP1, TAS2R30, TAS2R4, TBC1D32, TLE4, TMEM68, TMEM88, TNRC6B, TNRC6C, TOGARAM1, TP53INP1, TPP1, TRAF5, TRERF1, TRIM22, TRIM4, TRIM66, TRIO, TSPOAP1, TTC17, TTN, TXNIP, UBR4, UGP2, USP9X, UTRN, UVSSA, VIPR2, VPS13A, VPS13B, VPS13C, VWDE, WDR19, WDR27, WDR54, WNK3, WSB1, YJU2B, ZC3H6, ZFYVE16, ZMAT3, ZMYM2, ZNF251, ZNF292, ZNF397, ZNF43, ZNF493, ZNF519, ZNF680, ZNF808

Column: 41598_2019_45047_MOESM3_ESM.xlsx-DE_gene_list-Unnamed_10
Caption: > 2 and adjusted p-value < 0.05 of 3D-D0 versus 2D-D0 comparison. See Table **S2**  Table S2
Genes (439): ABHD4, ABRACL, ACOT7, ACTG1, ACTL8, ADAM19, ADRM1, AIF1L, ALKAL2, AMIGO2, AMOTL1, ANGPT1, ANKRD39, ANXA2, ANXA5, AP1B1, AP1S3, APOC1, ARHGAP23, ARIH2, ARPC4, ARPC5, ARPC5L, ATG3, ATP1B1, ATP5MC1, ATP5ME, ATP5MG, ATP5MK, ATP6V0E1, AURKAIP1, BAG1, BCAR1, BEX5, BID, BLOC1S1, BOLA3, BRI3BP, BRMS1, BTBD6, BUD23, C1orf94, CACYBP, CALB1, CALD1, CALM3, CARD10, CASP3, CAV1, CAV2, CBR1, CCDC80, CDC123, CDC37, CDKN3, CDR2L, CENPW, CHCHD3, CHLSN, CHRNA5, CHRNA9, CISD2, COA3, COMMD9, COPS3, COPS9, COX17, COX4I1, COX6B1, COX7B, CPNE2, CRLF1, CSNK1G2, CSRP1, CTNNBIP1, CXXC5, DAXX, DBI, DCTPP1, DDT, DDX1, DDX28, DNAJC5, DNMT3A, DPH2, DPP9, DRG1, DSTN, DTX2, EBNA1BP2, ECHDC1, EEF1D, EIF3J, EIF3K, EIF3M, EIF4EBP1, EIF5A, ELK3, ELOA, EMC4, EMC6, EMC8, EMG1, ENPP1, ENSA, ENY2, ETF1, ETS1, ETS2, ETV5, EXOSC4, EXOSC8, FABP5, FAHD1, FAM120AOS, FAM20C, FARS2, FBLIM1, FERMT1, FOXM1, FSCN1, FURIN, GABARAPL2, GAP43, GARS1, GDAP1, GDF3, GDI2, GGCT, GGH, GINS2, GLRX3, GMPR2, GNA14, GNG4, GPATCH4, GPHRA, GPX8, GRWD1, GTF3C6, GYPC, H2AZ1, HAS3, HCCS, HDAC7, HDDC2, HEY2, HINT1, HMGB1, HMGN5, HSPA5, IDH1, IER2, IER3, IGDCC3, IL17RD, IL6R, IMP3, IMP4, INPP5A, IQSEC2, ITPA, ITPK1, JPT1, JPT2, JTB, KCTD17, KEAP1, KIFC3, KLHL4, KRT18, KRT8, L1TD1, LASP1, LBR, LCK, LEFTY1, LEFTY2, LIMA1, LIMD2, LIMS1, LMCD1, LPAR6, LRR1, LRRC59, LSM1, LSM10, LSM3, LYRM2, MAGEH1, MAP2K3, MARS1, MAT2A, MAX, MCHR1, MCM5, MDFIC, MEA1, MGST1, MLLT11, MMP9, MRFAP1, MRPL13, MRPL14, MRPL15, MRPL20, MRPL21, MRPL27, MRPL32, MRPL51, MRPL52, MRPS11, MRPS15, MRPS16, MRPS18B, MRPS21, MRPS23, MRPS6, MRPS7, MRTO4, MTDH, MVK, MYCBP, MYL6, NAA50, NANOG, NAT14, NCLN, NDUFA6, NDUFAF8, NDUFB1, NDUFB11, NDUFB9, NDUFS3, NDUFS6, NFKBIB, NICN1, NIP7, NME1, NOL7, NOP16, NOP56, NPM3, NQO1, NR2F6, NUDC, NUTF2, NXT1, OCIAD1, OCIAD2, OIP5, PARK7, PARL, PDE4B, PDLIM5, PDZD4, PEA15, PEX26, PHB1, PIGW, PIM2, PIMREG, PLA2G3, PLA2G4C, PLBD1, PLEKHO1, PLPPR2, PMEPA1, PNP, POC1A, POLR1F, POLR2C, POLR2G, POLR2K, POLR3K, POMP, PPA1, PPIF, PPIL1, PPM1G, PPP1CA, PPP1R17, PRDX4, PRELID1, PRNP, PRR13, PSAT1, PSKH1, PSMA7, PSMB1, PSMB5, PSMB7, PSMC3, PSMC4, PSMC5, PSMD11, PSMD13, PSMD7, PSME3, PTMA, PTN, PXN, PYCR2, RAB13, RAB15, RAB31, RAB34, RAB5IF, RAN, RASGRF2, RBP1, RBPMS2, REXO2, RFLNB, RHEB, RND3, ROMO1, RPL14, RPL19, RPL22L1, RPL36, RPL36AL, RPL6, RPS12, RPS15A, RPS19BP1, RPS27A, RPS6KB2, RPS7, RPSA, RRM2, RRS1, RSL1D1, RUVBL2, RWDD1, S100A10, SAC3D1, SAMM50, SDC1, SEC11C, SELENOT, SEMA3A, SEPTIN11, SERPINE1, SERTAD4, SFN, SHISA5, SLC1A5, SLC35B1, SLC38A5, SLC3A2, SLC5A6, SLC7A11, SLIRP, SMS, SNF8, SNRPB2, SNRPD1, SNRPG, SNU13, SPIB, SPP1, SRF, SRM, SRPRB, SRSF2, SSR2, STK40, SUCLG1, SUMO3, SUPT4H1, SURF2, SYNJ2, SYT2, TAGLN, TBCA, TEAD2, TEAD4, TES, TFAM, TIMM23, TIMM50, TIMM8B, TIMP4, TMA7, TMEM147, TMEM230, TMEM98, TMSB10, TOMM22, TOMM40L, TOMM7, TOX2, TPM2, TPM3, TPM4, TPST2, TRAPPC2L, TRIML2, TRMT10C, TSPAN9, TSR3, TTC39C, TUBA1A, TUBA1B, TUBA1C, TUBA4A, TUBB4B, TUFM, TXN, TXNL4A, UBB, UBL5, UFD1, UMPS, UQCC5, UQCR11, UQCRQ, URM1, UROD, UROS, USB1, UTP4, VAMP8, VASP, VOPP1, VPS25, WIF1, XBP1, XTBD1, YWHAB, YWHAQ, YWHAZ, ZCCHC17, ZDHHC3, ZNF48, ZNF697, ZSCAN2, ZYX

Column: 41598_2019_45047_MOESM3_ESM.xlsx-DE_gene_list-Unnamed_13
Caption: > 2 and adjusted p-value < 0.05 of 3D-D0 versus 2D-D0 comparison. See Table **S2**  Table S2
Genes (1008): AAGAB, AARS1, AASDH, ABHD12, ABHD17C, ABHD2, ACAD8, ACAT2, ACBD3, ACLY, ACP2, ACSL4, ACTG1, ACTR1B, ACVR1B, ADAM10, ADAM19, ADAMTS6, ADAMTSL1, ADD1, ADD2, ADGRL1, ADGRL3, ADO, ADRA1D, AFF4, AGO1, AHCYL1, AK4, AKR7A2, AKT2, ALDH18A1, ALDH9A1, ALDOC, ALG5, ALKAL2, AMIGO2, AMMECR1L, AMT, ANAPC5, ANO10, ANOS1, ANP32E, ANXA5, ANXA7, AP1B1, AP1S2, APCDD1, APCDD1L, APLNR, APLP2, APMAP, APOOL, ARB2A, ARF1, ARF4, ARFGEF1, ARHGAP11A, ARHGAP12, ARHGAP19, ARHGEF2, ARHGEF9, ARIH1, ARL5B, ARL8A, ARLN, ARMCX1, ARMCX3, ARNT, ARPC4, ARRDC3, ARSK, ATAD2B, ATF2, ATF6, ATG101, ATP10B, ATP1B2, ATP2A3, ATP2C1, ATP5F1A, ATP5MC3, ATP8A1, ATRAID, ATXN1, ATXN10, ATXN7L1, AURKC, AZI2, B3GALT5, B3GALT6, B4GALT5, B4GALT6, BAG6, BAHD1, BBS4, BCL2L11, BCL9, BCO1, BDKRB2, BEX5, BHLHE41, BMP3, BNIP3L, BPNT2, BUB1B, BUB3, C11orf24, C12orf76, C18orf54, C1orf226, C1orf94, C8orf82, C9orf72, CA14, CA3, CA7, CACNB2, CALM2, CAMKK2, CAMTA1, CAP2, CAPG, CAPN11, CAPZB, CASP3, CASP9, CBX6, CC2D2A, CCND2, CCT2, CCT6B, CD164, CD1D, CD46, CD81, CD9, CDA, CDC25C, CDC34, CDC42, CDCA8, CDK1, CDK17, CDK2, CDK4, CDKN2D, CDKN3, CDS1, CENPO, CENPV, CEP170, CEP41, CEP97, CER1, CFAP263, CHD1L, CHEK2, CHERP, CHGA, CHMP5, CHST7, CHTOP, CLASP1, CLCN6, CLOCK, CLTC, CMAS, CNIH1, CNOT6, CNPPD1, COA1, COL6A1, COL8A1, COLGALT1, COMMD10, COMMD7, COPB1, COPS3, COQ10B, COQ5, COTL1, COX7A2, COX7A2L, CPNE2, CPNE3, CPSF6, CRABP1, CREB5, CROCC, CRY1, CRYM, CSE1L, CSPG5, CSRNP3, CSTB, CSTF1, CTNNA1, CTSK, CUX1, CXXC5, CYSTM1, DAAM1, DAPK3, DARS1, DAZAP2, DCAF11, DCAF5, DCLK1, DCTN4, DCX, DDT, DDX17, DDX25, DDX3Y, DDX6, DENND11, DENND5A, DENND6A, DERL1, DFFB, DHRS7, DIPK2A, DLL3, DNPH1, DOCK7, DPYSL3, DSP, DTNA, DTX3, DUSP16, DUSP8, DVL3, DYNC1I2, DYNLT1, DYRK3, ECT2, EDIL3, EDNRB, EED, EEF1AKMT1, EFHC1, EFNB2, EID1, EIF4A2, EIF4G2, EIF4H, ELAVL1, ELAVL2, ELK3, ELL, ELOVL5, EMC8, EML4, ENO1, ENO2, EPB41L2, EPC1, EPHB3, ERCC6L, ERGIC1, ERGIC3, ERMARD, ESRP1, ESRRB, ETNK1, ETS2, ETV1, ETV4, ETV5, EXOC2, EXOC7, F11R, FAAH2, FAM107B, FAM13A, FAM162A, FAM171B, FAM20C, FAM216A, FAM219A, FAM222B, FANCG, FANCL, FAR1, FAR2, FARSB, FASN, FAT3, FBF1, FBLN2, FBN3, FBXL17, FBXO21, FBXO30, FBXO7, FDFT1, FEM1B, FERMT1, FGF19, FGGY, FHDC1, FIZ1, FKBP1A, FLVCR1, FNDC3B, FNTB, FOS, FOSB, FOXA2, FOXB1, FOXO3, FREM1, FUCA2, FURIN, FUS, FUT9, GABARAPL2, GABPB1, GABRA3, GABRB3, GALC, GALNT10, GALNT17, GALNT2, GAP43, GBE1, GCHFR, GCLC, GCNT2, GDF3, GET1, GINS1, GINS3, GIT2, GLB1L3, GLG1, GLI2, GNA12, GNA14, GNG5, GNS, GOLGA7, GOLGA8A, GOLPH3L, GPATCH2, GPC2, GPC6, GPCPD1, GPM6B, GPR160, GPSM2, GRAMD2B, GRIA4, GRIN2D, GRM4, GRSF1, GSE1, GSKIP, GSTA4, GSTO1, GTF2E2, GUCA1A, GXYLT2, HACD3, HAPSTR1, HAS3, HBP1, HEPH, HES1, HES6, HEY2, HGSNAT, HIC2, HINT1, HJURP, HLA-A, HLA-DQB1, HMGA2, HMX2, HNRNPA0, HPCAL1, HS3ST4, HS6ST2, HSPA1A, HTR2C, HTRA1, HYCC1, HYI, IBTK, IDH2, IDS, IER2, IER3, IFI16, IFITM1, IGF1R, IGFBP5, IGSF1, IGSF5, IGSF8, IL13RA1, IL17RD, IL23A, IMP3, IMPACT, INCENP, INO80D, IQGAP3, IRF2BPL, ISCA2, ISLR2, ITGB1, ITGB3BP, JAK1, JAM3, JARID2, JAZF1, JUN, JUND, KAT6A, KAT7, KATNA1, KCND2, KCNJ2, KCNMB4, KCTD7, KCTD8, KDM2B, KDM4A, KDM5B, KDR, KIF18B, KIF20A, KIF2C, KIF5C, KIFAP3, KIFC3, KLC1, KLF3, KLF6, KLF7, KLHL20, KLHL24, KLHL3, KLHL4, KLHL42, KLHL9, KMT2E, KPNA2, KSR1, LAMP2, LAPTM4A, LAPTM4B, LARGE1, LARP4B, LARP7, LAS1L, LBR, LDB2, LDHA, LDOC1, LEFTY1, LEFTY2, LGALS1, LGMN, LHFPL2, LIX1L, LMO3, LNX2, LOXL2, LPAR6, LPIN1, LRAT, LRFN4, LRIF1, LRP4, LRRC4C, LRRC8A, LSM5, LSS, LTA4H, LTAP1, LZTFL1, LZTS1, MACROH2A1, MACROH2A2, MAD2L1, MAGED1, MAGEF1, MAGEH1, MAML2, MAP2K6, MAP3K7, MAP4K1, MAPK1, MAPK13, MAPKAPK2, MARCHF5, MARCHF7, MARF1, MARS2, MAT2A, MAT2B, MATK, MAU2, MAX, MBD2, MBNL1, MBP, MCC, MCHR1, MCL1, MDC1, MDM4, MED20, MED31, MEGF10, MFSD2B, MGAT4C, MGST2, MGST3, MIB1, MKRN1, MLLT11, MMGT1, MOB3B, MORF4L2, MRPL28, MRPL9, MRPS14, MSMO1, MSN, MTFR1, MTMR6, MTPN, MTX2, MXI1, MYC, MYL6, MYLIP, N4BP1, NALF1, NAP1L2, NCBP3, NDRG1, NDRG4, NDUFA1, NDUFB7, NEDD1, NEFL, NEFM, NELL1, NES, NEURL1B, NFASC, NFE2L3, NFS1, NFU1, NIBAN1, NIPA1, NIPSNAP2, NKD1, NODAL, NPM3, NPY1R, NR6A1, NRBP1, NREP, NRN1, NUDT16L1, NUFIP2, NUP210, NXN, OCIAD2, OGT, OLIG1, OPN3, OSBPL1A, P3H2, P4HA1, P4HA2, PABPC4, PAFAH1B1, PAICS, PAK1, PAK2, PAM, PAN3, PAQR3, PARK7, PARL, PBX1, PBX3, PCBP1, PCDHB2, PCED1B, PCGF3, PCID2, PCNX2, PDCD6, PDE12, PDE4B, PDK1, PEA15, PEAK1, PEX39, PEX5L, PFN2, PGGHG, PGK1, PGM1, PGRMC1, PHF6, PHYH, PIAS1, PIAS3, PICALM, PIK3IP1, PIM2, PINK1, PIR, PITPNA, PJA2, PKD1, PKIA, PKM, PLA2G4C, PLEKHA1, PLEKHA5, PLIN2, PLK4, PLPP3, PLPP6, PLXNA4, PMAIP1, PMEPA1, PNMA6A, PNPO, POC1A, POC1B, POLR1H, POLR2G, POR, POU3F1, PPIH, PPM1A, PPM1B, PPP1R1B, PPP2CB, PPP2R1B, PPP3CA, PPP4R1, PREPL, PREX2, PRIM1, PRKAR1A, PRNP, PROSER2, PRR15L, PRSS35, PRUNE1, PSAP, PSEN1, PSMA1, PSMD11, PSMD13, PTCD2, PTDSS1, PTER, PTGFRN, PTK7, PTPN1, PTPN23, PXN, PYCR2, QDPR, RAB11A, RAB11B, RAB18, RAB25, RAB28, RAB2B, RAB30, RAB3D, RAB5A, RAB5B, RAE1, RAP1GAP2, RAP2A, RASAL2, RASSF8, RBBP7, RBM15, RBM47, RBM4B, RBM5, RBPJ, RCCD1, RDH11, REC8, RELA, REX1BD, RFFL, RFPL2, RGP1, RGS16, RHEB, RHOA, RHOB, RHOH, RHOU, RMI2, RND3, ROBO2, RP2, RPA1, RPIA, RPL30, RPRM, RPUSD2, RRAGA, RTL8A, RTN1, RTN4, RUMY3, RUNX1T1, RYK, S100A10, S100A11, SAC3D1, SACK1D, SACM1L, SAE1, SAMD4A, SAP130, SCG5, SCN8A, SCOC, SDCBP, SDR39U1, SEC14L1, SEC23A, SEC31A, SEMA6A, SEMA6B, SENP7, SEPTIN2, SEPTIN9, SERF2, SERP1, SERPING1, SETD4, SETD7, SETDB1, SEZ6L, SF1, SFPQ, SFRP2, SGK1, SGPL1, SH2D3C, SH3BGRL3, SHANK2, SHC1, SHC2, SHC3, SHISA5, SIGIRR, SIPA1L1, SKA3, SKIC8, SKIL, SLC16A12, SLC22A23, SLC23A2, SLC25A1, SLC25A40, SLC29A1, SLC29A2, SLC2A13, SLC30A1, SLC30A9, SLC35A5, SLC35D2, SLC35F5, SLC43A2, SLC4A1AP, SLC4A7, SLC5A3, SLC7A8, SLC9A7, SLIT2, SMAD3, SMG7, SMIM14, SNAP47, SNAPC3, SNCB, SND1, SNX4, SNX7, SOCS7, SORCS3, SORD, SOS1, SOX4, SPACA6, SPATA6, SPG21, SPIN1, SPIN4, SPINT1, SPINT2, SPP1, SPRY3, SPRY4, SPSB4, SPTAN1, SPTBN1, SRGAP1, SRGAP2, SRSF2, SRSF6, SSPN, ST6GAL1, ST6GALNAC3, STARD3NL, STAT6, STK24, STK25, STK36, STMN1, STMN4, STRAP, STRN, STX12, STX16, STX6, STXBP1, SUCO, SUGP2, SULF1, SUN2, SYNJ2, SYPL1, SYT16, TAC3, TADA3, TAF12, TANC2, TAOK2, TBC1D9B, TBL1XR1, TCF12, TCHP, TENM1, TENT4B, TEPSIN, TERF2, TES, TESMIN, TFF3, TFIP11, TGIF2, THAP4, THBS2, THY1, TIAL1, TIAM1, TICRR, TIMP1, TJP2, TLE1, TLE4, TM2D1, TM2D3, TM9SF3, TMCC1, TMCC2, TMED4, TMEM123, TMEM132B, TMEM14C, TMEM164, TMEM178B, TMEM230, TMEM248, TMEM258, TMEM42, TMEM45A, TMEM59, TMEM63A, TMTC2, TMTC4, TNKS, TNKS2, TNN, TNRC6C, TOMM34, TOP2A, TOP2B, TOX, TOX2, TPP1, TPST2, TRAF3IP2, TRAM2, TRAPPC3, TRAPPC4, TRAPPC9, TRIB1, TRIM11, TRIM44, TRIM59, TRIP6, TRMT112, TRMT1L, TRMT61B, TRUB1, TSC22D3, TSHZ3, TSPAN5, TSPAN6, TSPAN9, TSPYL4, TSPYL5, TTC17, TTC9, TUBA1A, TUG1, TZMP1, UBE2C, UBE2D3, UBE2E2, UBE2H, UBE2R2, UBE3B, UBL5, UGDH, UHMK1, UNC5C, USP38, USP44, USP5, USP51, USP53, VASH2, VASP, VCL, VEZF1, VIPAS39, VMA21, VMA22, VPS51, VPS72, VWA5A, WASF1, WASL, WDFY3, WDR54, WDR90, WEE1, WSB1, WSCD1, WTAP, WWTR1, XKR4, XKR6, XPNPEP1, YEATS2, YTHDF3, YWHAG, ZBTB33, ZBTB4, ZBTB41, ZCCHC3, ZDHHC14, ZFAND3, ZFP62, ZFR2, ZFYVE1, ZIC5, ZIK1, ZKSCAN8, ZNF154, ZNF189, ZNF217, ZNF281, ZNF337, ZNF362, ZNF443, ZNF518A, ZNF550, ZNF557, ZNF623, ZNF654, ZNF664, ZNF678, ZNF695, ZNF711, ZNF772, ZNHIT3, ZSCAN2, ZSCAN9, ZSWIM5, ZWINT, ZZZ3
